Gene lists read by software from the paper's tables and supplementary files (Rummagene). Names were converted to human gene symbols, whatever the organism studied; row order is not kept.

Genes (16): HSD17B7, HSD3B1, HSD3B7, CYP11A1, HSD17B10, HSD17B2, AR, HSD17B6, HSD17B4, CYP17A1, HSD17B1, HSD17B11, HSD17B12, TSPO, CYP19A1, HSD17B3
Column: 1471-2202-11-46.nxml--Unnamed_0
Caption: be in these genes to assess the potential for transcriptional co-regulation (Tables 2 and **3**)  Qualitative listing of PWM predictions compiled from CYP19 and HSD17B4 genesNFYANHLH1Nkx2-5NKX3-1NoboxNR1H2-RXRNR2F1NR3C1Pax2Pax4Pax5Pax6PbxPdx1PPARGPPARG-RXRAPrrx2RELRELARESTRoazRORA_1RORA_2RORA1RREB1RUNX1RUSH1-alfa■RXR-VDRSox17Sox5SP1SPI1SPIBSpz1SRFSRYStafSTAT1TTAL1-TCF3TBPTCF1TEADTFAP2ATP53USF1YY1ZEB1ZNF42_1-4

Genes (26): REL, SRF, TBP, ZNF423, YY1, RELA, SP1, NHLH1, USF1, PPARG, NR3C1, SPIB, NR2F1, SPI1, RREB1, SRY, TBXT, REST, NFYA, TFAP2A, RUNX1, TP53, STAT1, ZEB1, NKX3-1, HNF1A
Column: 1471-2202-11-46.nxml--Unnamed_5

Paper: PMC2865489
